Paper: PMC13638729
Source: Rummagene, which extracts columns of genes from supplementary tables. Genes are given as human symbols even where the study used another organism, and not in the table's order.

Column: 10565_2026_10228_MOESM5_ESM.docx-0-Gene
Genes (7): ALPI, ATM, ATR, GSTP1, PARP1, SOD2, TJP1
